Paper: PMC12613587
Gene lists read by software from the paper's tables and supplementary files (Rummagene). Names were converted to human gene symbols, whatever the organism studied; row order is not kept.

Column: 12986_2025_1040_MOESM1_ESM.docx-1-Assay_target; 12986_2025_1040_MOESM1_ESM.docx-2-Assay_target
Genes (21): ACVRL1 AMBP CCL11 CDCP1 CRIP2 CXCL16 CXCL17 FABP1 GDF15 HAVCR1 IDUA IL18 LGALS4 MMP12 MSLN OSM PRAP1 PRSS2 PSIP1 WFDC2 XCL1
